Paper: PMC6992938
Gene lists read by software from the paper's tables and supplementary files (Rummagene). Names were converted to human gene symbols, whatever the organism studied; row order is not kept.

Column: mmc1.docx-0-GENE
Genes (6): AREG, VEGFA, PTGS2, PPARGC1A, NOX4, THBS1
